Paper: PMC12281413
Gene lists read by software from the paper's tables and supplementary files (Rummagene). Names were converted to human gene symbols, whatever the organism studied; row order is not kept.

Column: v1.xml-Table_2-C_C
Genes (6): IL10, IL13, IL4, IL5, IL6, SLC10A7
